Paper: PMC3572677
Gene lists read by software from the paper's tables and supplementary files (Rummagene). Names were converted to human gene symbols, whatever the organism studied; row order is not kept.

Column: fonc-03-00022.nxml--Official_name
Caption: Table **1**  List of human IAP proteinsBIRC1BIRC2BIRC3BIRC4BIRC5BIRC6BIRC7BIRC8
Genes (7): BIRC2, BIRC3, BIRC5, BIRC6, BIRC7, NAIP, XIAP
